Gene lists read by software from the paper's tables and supplementary files (Rummagene). Names were converted to human gene symbols, whatever the organism studied; row order is not kept.

Genes (12): TJP1, TNFAIP6, CCR7, SPHK1, GAPDH, IL4, IL10, CD163, CXCL10, ARG1, MMP9, IL6
Column: Table_1.docx-0-Target_Gene
Caption: primers at a final concentration of 0.5 μM. All primer sequences are listed in **Supplementary Table 1**  Click here for additional data file

Paper: PMC8674419
